Paper: PMC6455000
Gene lists read by software from the paper's tables and supplementary files (Rummagene). Names were converted to human gene symbols, whatever the organism studied; row order is not kept.

Column: dddt-13-1069.nxml--Gene_symbol
Caption: ≥1 and removed the non-human genes. Finally, 38 unique target genes for geraniol remained (**Table 1**)  Putative targets of geraniolCNGA2COX7CCYC1CYP2B6ESR1ESR2GABRA1GABRB1GCGHAVCR1GNA15GNALGSRHMOX1HRASIL7RCXCL8LDLRACHENFKB1ODC1PCNAMAPK1MAPK2PTGS2BAXRAF1BCL2TK1TP53TYMSTRPV1CASP3OR1A1OR1G1CASP8CASP9CAT
Genes (37): ACHE, BAX, BCL2, CASP3, CASP8, CASP9, CAT, CNGA2, COX7C, CXCL8, CYC1, CYP2B6, ESR1, ESR2, GABRA1, GABRB1, GCG, GNA15, GNAL, GSR, HAVCR1, HMOX1, HRAS, IL7R, LDLR, MAPK1, NFKB1, ODC1, OR1A1, OR1G1, PCNA, PTGS2, RAF1, TK1, TP53, TRPV1, TYMS
